Gene lists read by software from the paper's tables and supplementary files (Rummagene). Names were converted to human gene symbols, whatever the organism studied; row order is not kept.

Genes (536): AAR2, ABCF1, ABI1, ABLIM1, ACAD9, ACSL3, ACTBL2, ACTR3, ADCY6, AFDN, AFG3L2, AGAP1, AGPAT2, AIMP1, AIMP2, AKAP12, AKT1S1, ALKBH2, AMPD2, ANKMY2, ANKRD28, ANKRD34A, ANKS3, ANKS6, AP2A1, AP2A2, AP2B1, AP2M1, AP2S1, APMAP, APPL1, ARAF, ARHGAP19, ARHGAP26, ARL2, ARL2BP, ARMC8, ARPC3, ARPC4, ASAP2, ATG16L1, ATP2B2, ATP5ME, BACH1, BAD, BAIAP2, BBIP1, BLM, BLOC1S2, BLOC1S3, BLTP3A, BUB3, CALM1, CALR, CAMK2A, CAMSAP2, CAPNS1, CCDC150, CCNYL1, CCP110, CDC25B, CDC25C, CDC7, CDK16, CDK18, CDK20, CDK5, CENPH, CEP131, CEP170, CEP44, CFAP20, CFAP91, CGN, CHCHD1, CHCHD3, CHCHD6, CHEK1, CHORDC1, CHPF, CHST3, CILK1, CISD1, CLASP1, CLASP2, CLGN, CLIP1, CLPTM1, CLTA, CLTB, CLUH, CMTM6, CNNM4, CNP, COA7, COPS2, COPS3, COPS4, COPS5, COPS6, COPS7B, COPS8, COPZ1, CORO1A, CORO1B, COX6C, CRTC1, CRTC2, CRTC3, CSNK1A1, CST6, CTNNA1, CUL2, CWC25, CYFIP1, DAB2IP, DACT3, DARS2, DCAF7, DCLK1, DCP1A, DCP1B, DCTN1, DCTN2, DDX1, DDX24, DDX41, DENND1A, DENND4A, DENND4C, DEPDC1B, DGKE, DHX9, DIS3, DNAAF10, DNAJC13, DNAJC9, DNM2, DNPEP, DOCK5, DOCK7, DRG1, DTNBP1, DYNC1H1, DYNC1I2, DYNC1LI1, DYNC1LI2, DYNC2I2, DYNLL1, DYNLL2, DYNLRB1, DYNLRB2, DYNLT2B, DYNLT3, DYRK2, ECT2, EDC3, EDRF1, EEA1, EHD3, EI24, EIF3CL, EIF3E, EIF3K, EIF3L, EIF4E2, EIF5B, EIPR1, ELOB, EPN2, EPS15L1, ERC1, ESF1, EXOC1, EXOC2, EXOC7, EXOC8, FAM110A, FAM110B, FAM53B, FAM53C, FBXO30, FERMT2, FGD6, FLG, FMNL2, FOXK2, FOXO3, FYB2, GAB2, GAN, GCC2, GDAP2, GID8, GIGYF1, GIGYF2, GKAP1, GLB1, GLRX3, GOPC, GORASP2, GPS1, GSN, GTF2I, GTF3C4, GTF3C5, H3-3A, HACD2, HDAC1, HDAC2, HDAC4, HDAC5, HDAC7, HIF1AN, HOOK1, HSDL2, HSF1, HSPA1L, HSPA5, IARS1, IMMT, IQGAP1, IQGAP2, IQGAP3, IRF2BP1, IVNS1ABP, KARS1, KATNIP, KCTD3, KCTD5, KIAA0930, KIF13B, KIF18B, KIF1B, KIF1C, KIF2C, KIF5C, KIFAP3, KIFBP, KLC1, KLC3, KLC4, KLHL7, KSR1, LAGE3, LARP1, LARS1, LIMA1, LMAN1, LMO7, LONP2, LPCAT3, LPIN3, LRCH2, LRFN1, LRPPRC, LTV1, MAEA, MAGED2, MAGI1, MAGT1, MAP3K2, MAP3K21, MAP3K3, MAP7, MAP7D3, MAPKAP1, MAPRE2, MAPRE3, MARK2, MAST3, MB21D2, MBD2, MCC, MCM2, MCM4, MCM6, MED1, MED4, MELK, METTL25, MICALL1, MIMS1, MKLN1, MPC2, MPRIP, MRPL39, MSH2, MTA2, MTFR1L, MYL6, MYL6B, NADK, NAT14, NAV1, NCKAP1, NDE1, NDEL1, NDUFA10, NDUFA5, NDUFAF3, NEFL, NEFM, NEK5, NEK7, NF1, NHERF2, NIPSNAP1, NKAP, NMT1, NRXN1, NSF, NTPCR, NUDC, NUDT5, NUMBL, NUP133, NXN, OBSL1, OGT, OSBPL3, OSBPL6, OSGEP, OXA1L, PABIR2, PAFAH1B2, PAK4, PALD1, PANK2, PCK2, PDE8A, PDE9A, PDLIM7, PDZD11, PFKFB2, PFKP, PFN2, PHLDB2, PI4KB, PIP4P1, PIP4P2, PISD, PITRM1, PLEKHA5, PLEKHA7, POSTN, PPID, PPM1H, PPP1CA, PPP1CB, PPP1R7, PPP2R1A, PRAME, PRCC, PRDX2, PRKAR1A, PRKG2, PRMT1, PRPF31, PRPF38A, PRPS2, PSMB1, PSMC3, PSMC4, PSMC5, PSMC6, PSMD12, PSMD13, PSMD7, PSMD8, PTOV1, PTPN13, PTPN14, PTPRQ, PXMP2, PXN, RAB10, RAB11FIP1, RAB11FIP2, RAB28, RAB3IL1, RAB6A, RABEP1, RABEP2, RAC1, RAF1, RAI14, RALB, RALGPS2, RANBP10, RANBP9, RASAL2, RASSF8, RBFOX1, RCE1, REEP3, REEP4, RFX1, RHBDD2, RIPOR1, RMND5A, RMND5B, RNF126, RNGTT, ROCK2, RPP25L, RPTOR, RREB1, RSPRY1, RTCB, RTKN, SAMM50, SARNP, SART1, SAV1, SCAMP3, SCD, SCO1, SCYL2, SDF2L1, SEC16A, SEC23IP, SEPSECS, SESTD1, SETD5, SF3B3, SF3B6, SH3BP4, SH3GLB1, SH3PXD2A, SH3RF3, SIPA1L1, SLC25A4, SLC35E1, SLC35F6, SLC7A11, SMC1A, SMC4, SMC6, SNAP29, SNX27, SNX33, SNX9, SORL1, SPAG5, SPAG9, SPIRE1, SPRR2A, SRGAP2, SRM, SRSF12, SRSF7, STARD13, STIM1, STK3, STK4, STOM, STT3B, STX18, SUB1, SYDE1, TAF6L, TANC2, TBC1D1, TBC1D25, TBC1D32, TBC1D4, TBCE, TBK1, TBKBP1, TCHP, TEFM, TESK2, THEM6, TIAM1, TIMM17B, TIPRL, TM9SF2, TMED1, TMED4, TMEM102, TMEM184B, TMEM41B, TOR1AIP2, TRAF3IP2, TRAFD1, TRAPPC1, TRAPPC2L, TRAPPC4, TRPC4AP, TSC2, TTC21A, TUBA3C, TUBB1, TUBG1, UBA1, UBAC2, UBE2N, UBE3D, UFM1, UNC119, UNC119B, USP15, USP21, USP46, USP8, VAPA, VAPB, VASP, VCL, VIM, VPS45, VPS4A, VPS51, VSIG8, VTN, WASF1, WDR20, WDR26, WDR48, WDR83, WDTC1, WEE1, WRN, XRCC4, XYLT2, YAP1, YME1L1, YPEL5, YWHAE, ZBTB21, ZFP36L2, ZNF609, ZNF638, ZRANB2, ZYG11B
Column: ncomms11491-s6.xlsx-New_ciliary_proteins-Gene_name
Caption: Supplementary Data 5New ciliary proteins. List of potentially novel ciliary proteins (those not in the gold standard) shown together with the evidence for their ciliary association (either socioaffinity links or co-complex membership with gold-standard proteins). Overlapping siRNA phenotypes and variants with ciliopathies in the UK10K data are also shown

Genes (1308): AAK1, AAMP, AAR2, AARS1, ABCD3, ABCF1, ABI1, ABLIM1, ACAD9, ACAP2, ACSL1, ACSL3, ACTBL2, ACTN1, ACTN4, ACTR10, ACTR1A, ACTR1B, ACTR3, ADCY6, ADISSP, ADRM1, AFDN, AFG2A, AFG2B, AFG3L2, AGAP1, AGAP3, AGMAT, AGPAT2, AGPAT3, AHI1, AHNAK, AIMP1, AIMP2, AIPL1, AKAP12, AKT1S1, ALKBH2, ALYREF, AMBRA1, AMER1, AMOT, AMOTL1, AMPD2, ANAPC7, ANK3, ANKLE2, ANKMY2, ANKRD13A, ANKRD28, ANKRD34A, ANKS3, ANKS6, ANXA5, AP2A1, AP2A2, AP2B1, AP2M1, AP2S1, AP3B1, APLP2, APMAP, APPL1, ARAF, ARFGAP3, ARHGAP10, ARHGAP19, ARHGAP26, ARHGAP44, ARHGDIA, ARHGEF6, ARID3A, ARID3B, ARL15, ARL2, ARL2BP, ARL3, ARL6, ARL6IP5, ARL8B, ARMC8, ARPC3, ARPC4, ASAP2, ATAD1, ATG16L1, ATG2B, ATL2, ATP2B2, ATP5F1E, ATP5ME, ATP5PD, ATP5PO, ATRX, ATXN10, AURKB, B9D1, B9D2, BACH1, BAD, BAG3, BAIAP2, BBIP1, BBS1, BBS12, BBS2, BBS4, BBS5, BBS7, BBS9, BBX, BCKDHA, BCKDHB, BCR, BDH1, BLM, BLOC1S2, BLOC1S3, BLTP3A, BLTP3B, BMAL1, BNIP1, BUB1, BUB3, BZW1, BZW2, C3, CALM1, CALR, CAMK2A, CAMK2B, CAMSAP2, CAMSAP3, CAND2, CAPNS1, CAPZA1, CAPZA2, CAPZB, CARMIL1, CAVIN1, CBS, CBY1, CCAR2, CCDC122, CCDC144A, CCDC150, CCDC154, CCDC28B, CCDC40, CCDC51, CCDC8, CCDC85C, CCDC88A, CCDC93, CCHCR1, CCNYL1, CCP110, CD2BP2, CDADC1, CDC16, CDC23, CDC25B, CDC25C, CDC27, CDC7, CDH23, CDK11A, CDK16, CDK17, CDK18, CDK20, CDK4, CDK5, CDR2, CDR2L, CENPB, CENPH, CEP120, CEP131, CEP170, CEP290, CEP43, CEP44, CEP76, CEP97, CFAP161, CFAP20, CFAP410, CFAP418, CFAP91, CGN, CHCHD1, CHCHD2, CHCHD3, CHCHD6, CHEK1, CHIC2, CHORDC1, CHPF, CHST3, CILK1, CIP2A, CISD1, CIZ1, CLASP1, CLASP2, CLASRP, CLGN, CLINT1, CLIP1, CLOCK, CLPTM1, CLTA, CLTB, CLUH, CMTM6, CNNM4, CNOT1, CNOT10, CNOT11, CNOT12, CNOT2, CNOT6, CNOT6L, CNOT7, CNOT9, CNP, COA7, COBLL1, COL14A1, COMT, COPS2, COPS3, COPS4, COPS5, COPS6, COPS7B, COPS8, COPZ1, CORO1A, CORO1B, COX6C, CPNE3, CPSF6, CREBBP, CRNN, CRTC1, CRTC2, CRTC3, CS, CSE1L, CSNK1A1, CSNK2A1, CSNK2B, CSPP1, CST4, CST6, CTBP1, CTBP2, CTNNA1, CTNNB1, CTR9, CTSA, CTSV, CUL2, CUL3, CUL4A, CUL4B, CWC25, CXCR4, CYCS, CYFIP1, DAB2IP, DACT3, DARS2, DCAF1, DCAF11, DCAF7, DCAKD, DCLK1, DCP1A, DCP1B, DCTN1, DCTN2, DCTN3, DCTN4, DCTN5, DCTN6, DCTPP1, DDA1, DDHD1, DDX1, DDX17, DDX20, DDX24, DDX41, DDX5, DENND1A, DENND4A, DENND4C, DEPDC1B, DGKE, DHPS, DHX30, DHX9, DIABLO, DICER1, DIS3, DNAAF1, DNAAF10, DNAAF11, DNAAF19, DNAAF2, DNAAF4, DNAAF5, DNAJB1, DNAJB4, DNAJC13, DNAJC8, DNAJC9, DNALI1, DNM2, DNPEP, DOCK5, DOCK7, DPP8, DPYSL5, DRG1, DTNBP1, DVL3, DYNC1H1, DYNC1I2, DYNC1LI1, DYNC1LI2, DYNC2H1, DYNC2I1, DYNC2I2, DYNLL1, DYNLL2, DYNLRB1, DYNLRB2, DYNLT1, DYNLT2B, DYNLT3, DYRK1A, DYRK2, DZANK1, DZIP3, E2F4, E2F5, EAF1, EBF3, EBP, ECHDC1, ECHS1, ECSIT, ECT2, EDC3, EDRF1, EEA1, EFHC1, EFHC2, EFTUD2, EHBP1, EHD3, EI24, EIF2AK1, EIF2B1, EIF2B2, EIF2B3, EIF2B4, EIF2B5, EIF3CL, EIF3D, EIF3E, EIF3K, EIF3L, EIF3M, EIF4E2, EIF4ENIF1, EIF5B, EIPR1, ELOA, ELOB, ELOVL5, EML4, EML5, ENAH, ENDOD1, EPN2, EPS15L1, ERC1, ERF, ERGIC1, ERLIN1, ERLIN2, ESF1, ESYT1, EXOC1, EXOC2, EXOC3, EXOC4, EXOC5, EXOC6, EXOC6B, EXOC7, EXOC8, EXOSC2, EXOSC4, EXOSC7, EXOSC9, EYA4, EZR, FAAP100, FAM110A, FAM110B, FAM117A, FAM117B, FAM53B, FAM53C, FANCB, FANCL, FAU, FBRS, FBXL19, FBXO30, FBXO45, FECH, FERMT2, FGD6, FKBP15, FLG, FMNL2, FOXJ1, FOXK1, FOXK2, FOXO3, FUCA1, FUZ, FYB2, GAB2, GALC, GAN, GAPVD1, GBA1, GCC2, GCN1, GDAP2, GDI1, GGA1, GID4, GID8, GIGYF1, GIGYF2, GIT1, GIT2, GKAP1, GLA, GLB1, GLCCI1, GLI3, GLRX3, GM2A, GOLGA5, GOLGA6L2, GOLPH3, GOPC, GORASP2, GPAA1, GPBP1L1, GPHN, GPHRB, GPI, GPS1, GRIPAP1, GSN, GTF2H1, GTF2H2C, GTF2I, GTF3C2, GTF3C4, GTF3C5, GYS1, H2BC17, H3-3A, HACD2, HAUS1, HAUS4, HAUS6, HAUS8, HCCS, HDAC1, HDAC2, HDAC4, HDAC5, HDAC7, HEATR1, HELZ, HIF1AN, HM13, HMBOX1, HMG20A, HMGB1, HMMR, HNRNPUL1, HOOK1, HPRT1, HSDL2, HSF1, HSPA1L, HSPA5, HSPBP1, HTRA2, IARS1, IDH2, IFFO1, IFT122, IFT140, IFT172, IFT20, IFT22, IFT25, IFT27, IFT38, IFT43, IFT46, IFT52, IFT54, IFT56, IFT57, IFT70A, IFT74, IFT80, IFT81, IFT88, IKBIP, IMMT, INPP5E, INTU, INVS, IPO11, IPO13, IPO4, IPO8, IPO9, IQCB1, IQGAP1, IQGAP2, IQGAP3, IQSEC2, IRF2BP1, ITGAV, IVL, IVNS1ABP, JUN, KARS1, KATNIP, KCTD3, KCTD5, KDM1A, KIAA0930, KIAA1671, KIF13B, KIF18A, KIF18B, KIF1B, KIF1C, KIF2C, KIF3A, KIF3B, KIF3C, KIF5C, KIF7, KIFAP3, KIFBP, KLC1, KLC3, KLC4, KLHL7, KPNA3, KPNA4, KPNB1, KSR1, KTN1, LAGE3, LARGE1, LARP1, LARS1, LAS1L, LCA5, LCN2, LEO1, LIMA1, LMAN1, LMO7, LONP1, LONP2, LPCAT3, LPIN3, LRCH2, LRCH3, LRFN1, LRPPRC, LRRC47, LSM1, LSM4, LSM6, LSM8, LTV1, LUM, LUZP1, LZTFL1, MAEA, MAGED2, MAGI1, MAGT1, MAK, MAML1, MAP3K2, MAP3K21, MAP3K3, MAP7, MAP7D3, MAPKAP1, MAPRE1, MAPRE2, MAPRE3, MARF1, MARK2, MAST3, MAX, MB21D2, MBD2, MBNL1, MBOAT7, MCC, MCM2, MCM3, MCM4, MCM6, MCM7, MCU, MED1, MED15, MED4, MELK, METTL25, METTL9, MFAP1, MICALL1, MICU1, MIMS1, MINDY4, MIOS, MIPOL1, MKLN1, MKS1, MLEC, MLF1, MLST8, MMADHC, MNS1, MOB4, MON2, MORC3, MOV10, MPC2, MPRIP, MRE11, MRPL12, MRPL38, MRPL39, MRPS17, MRPS25, MRPS28, MRPS31, MRPS35, MSH2, MT-CO2, MTA2, MTARC1, MTFR1L, MTOR, MTPAP, MUC5AC, MYBBP1A, MYCBP2, MYL12B, MYL6, MYL6B, MYO19, MYO1E, MYO5B, MYO7A, NADK, NAF1, NANS, NAT14, NAV1, NCAPG2, NCAPH2, NCKAP1, NCKAP5L, NCLN, NCOA3, NDE1, NDEL1, NDUFA10, NDUFA3, NDUFA5, NDUFA9, NDUFAF3, NDUFAF4, NDUFS1, NDUFS2, NECTIN2, NEDD1, NEFL, NEFM, NEK1, NEK4, NEK5, NEK7, NEK8, NEK9, NET1, NEURL4, NF1, NFKB1, NFKBIL1, NHERF1, NHERF2, NINL, NIPSNAP1, NISCH, NKAP, NKRF, NKTR, NME7, NME8, NMT1, NOLC1, NOMO1, NOPCHAP1, NPHP1, NPHP3, NPHP4, NRF1, NRXN1, NSDHL, NSF, NTPCR, NUDC, NUDT5, NUF2, NUFIP2, NUMB, NUMBL, NUP107, NUP133, NUP160, NUP205, NUP50, NUP88, NXN, OBSL1, OCIAD1, OCRL, OFD1, OGT, OIP5, OLA1, OPA1, OSBPL1A, OSBPL3, OSBPL6, OSGEP, OTUB1, OXA1L, P4HA2, P4HB, PA2G4, PABIR2, PACRG, PACS1, PAFAH1B1, PAFAH1B2, PAK4, PALD1, PAM16, PAN2, PAN3, PANK2, PARD3, PATZ1, PCARE, PCDH9, PCGF3, PCGF5, PCK2, PDE5A, PDE6D, PDE8A, PDE9A, PDF, PDHB, PDIA3, PDLIM1, PDLIM7, PDRG1, PDZD11, PFKFB2, PFKP, PFN2, PGM3, PGRMC2, PHB1, PHB2, PHF21A, PHKG2, PHLDB2, PHLDB3, PI4KB, PIBF1, PIGS, PIGT, PIGU, PIH1D1, PIK3R1, PIP4P1, PIP4P2, PISD, PITRM1, PKD2, PKN3, PLCL2, PLEC, PLEKHA5, PLEKHA7, PLK1, PLS3, PMFBP1, POLD1, POLL, POLR2E, POM121, POM121C, POMK, POMP, POSTN, PPA1, PPFIBP1, PPID, PPIH, PPIP5K2, PPM1H, PPP1CA, PPP1CB, PPP1CC, PPP1R10, PPP1R11, PPP1R12A, PPP1R13L, PPP1R2, PPP1R7, PPP1R8, PPP2CB, PPP2R1A, PPP2R2A, PPP2R2D, PPP2R5C, PPP2R5D, PPP2R5E, PPP4R2, PPP4R3A, PQBP1, PRAME, PRCC, PRDX2, PRDX3, PRKACA, PRKAR1A, PRKCI, PRKD1, PRKG2, PRMT1, PRMT2IP, PRPF3, PRPF31, PRPF38A, PRPF4, PRPF6, PRPF8, PRPS2, PRRC2B, PSMA2, PSMA7, PSMB1, PSMC3, PSMC4, PSMC5, PSMC6, PSMD12, PSMD13, PSMD6, PSMD7, PSMD8, PSMD9, PSMG1, PTDSS1, PTDSS2, PTOV1, PTPDC1, PTPN13, PTPN14, PTPRG, PTPRQ, PXMP2, PXN, PYGL, QSER1, QTRT2, RAB10, RAB11FIP1, RAB11FIP2, RAB14, RAB21, RAB28, RAB2A, RAB39A, RAB3IL1, RAB3IP, RAB6A, RAB8A, RABEP1, RABEP2, RABGAP1L, RABGEF1, RABL3, RAC1, RAD50, RADX, RAF1, RAI14, RALB, RALGPS2, RANBP10, RANBP9, RAP2B, RASAL2, RASSF8, RAVER1, RB1, RBFOX1, RBL1, RBM14, RBMS1, RCE1, RCOR1, RDH10, RDH11, REEP3, REEP4, RELCH, RFC4, RFT1, RFX1, RFX3, RHBDD2, RIF1, RIN1, RIOK1, RIPOR1, RMND5A, RMND5B, RNF126, RNF138, RNF2, RNF214, RNGTT, RNH1, ROCK2, ROMO1, RP2, RPA1, RPA2, RPA3, RPAP3, RPGR, RPGRIP1, RPGRIP1L, RPL26L1, RPL32, RPP25L, RPRD1A, RPS13, RPS19, RPS28, RPTOR, RREB1, RRP1B, RSPH10B, RSPH9, RSPRY1, RSRC1, RTCB, RTKN, RTL9, RUSF1, SAAL1, SAMM50, SARNP, SART1, SART3, SAV1, SBNO1, SCAMP3, SCD, SCML1, SCO1, SCYL1, SCYL2, SDCCAG8, SDF2L1, SEC16A, SEC23IP, SEC24B, SECISBP2L, SEPSECS, SEPTIN11, SEPTIN7, SERINC1, SESTD1, SETD5, SETDB1, SF3A1, SF3A3, SF3B3, SF3B6, SH2D4A, SH3BP4, SH3GLB1, SH3PXD2A, SH3RF3, SHMT2, SHOC2, SIGMAR1, SIPA1L1, SKP1, SLC1A1, SLC25A29, SLC25A4, SLC35E1, SLC35F5, SLC35F6, SLC7A11, SLC9C1, SLIT2, SMAD9, SMAP2, SMC1A, SMC2, SMC3, SMC4, SMC6, SMDT1, SMU1, SMYD2, SNAP29, SNAP47, SNAPC1, SND1, SNRNP200, SNRPB, SNRPB2, SNRPD1, SNRPD2, SNRPD3, SNRPG, SNX27, SNX33, SNX9, SOAT1, SORL1, SOWAHA, SOX4, SPAG1, SPAG16, SPAG5, SPAG9, SPATA7, SPIRE1, SPRR2A, SPRR2D, SRGAP2, SRM, SRP68, SRSF12, SRSF3, SRSF5, SRSF6, SRSF7, SSB, SSBP2, SSNA1, SSRP1, STARD13, STARD3NL, STEAP1, STEAP3, STIM1, STK3, STK4, STOM, STOML2, STRN, STT3B, STX18, SUB1, SUCLG1, SUPT16H, SUPT5H, SURF4, SYDE1, SYNCRIP, TAF6L, TANC2, TARBP2, TBC1D1, TBC1D25, TBC1D32, TBC1D4, TBCD, TBCE, TBK1, TBKBP1, TBR1, TCHP, TCP11L1, TCTN1, TCTN2, TCTN3, TEFM, TEKT2, TESK2, TF, TFB2M, TFPT, THADA, THAP11, THEM6, TIAM1, TIMM10, TIMM17A, TIMM17B, TIMM29, TIMM9, TIPRL, TLK1, TLK2, TM9SF2, TM9SF3, TMED1, TMED4, TMEM102, TMEM120A, TMEM120B, TMEM161A, TMEM184B, TMEM231, TMEM237, TMEM41B, TMX1, TNPO1, TNPO3, TOMM22, TOR1AIP2, TP53, TP53BP1, TP53BP2, TRAF3IP2, TRAF6, TRAFD1, TRAP1, TRAPPC1, TRAPPC10, TRAPPC2L, TRAPPC3, TRAPPC4, TRAPPC9, TRIM11, TRIM32, TRIM56, TRIP11, TRPC4AP, TSC2, TSC22D3, TSG101, TSPYL4, TTC21A, TTC21B, TTC8, TTI1, TUBA3C, TUBB1, TUBG1, TUBGCP4, TUFT1, TULP1, TULP3, TXLNA, TXLNG, TXNDC5, UBA1, UBAC2, UBAP2, UBE2D2, UBE2H, UBE2K, UBE2N, UBE2V1, UBE2V2, UBE3B, UBE3D, UCK2, UFM1, UGGT2, UNC119, UNC119B, UQCC1, UQCC2, UQCRC1, UQCRC2, URGCP, URI1, USH1C, USH1G, USP15, USP21, USP46, USP8, UXT, VAMP7, VAPA, VAPB, VASP, VCL, VDAC1, VDAC3, VIM, VPS45, VPS4A, VPS50, VPS51, VPS53, VSIG8, VTI1B, VTN, WASF1, WBP11, WDCP, WDR19, WDR20, WDR24, WDR26, WDR35, WDR48, WDR5, WDR62, WDR70, WDR83, WDTC1, WEE1, WHRN, WNK1, WRN, XIAP, XPNPEP3, XPO4, XPO5, XPO6, XRCC4, XRN2, XYLT2, YAP1, YEATS4, YME1L1, YPEL5, YWHAE, ZBTB21, ZC3HAV1, ZFP36L2, ZFTRAF1, ZMYND10, ZMYND19, ZNF143, ZNF146, ZNF207, ZNF609, ZNF638, ZNF836, ZNRF1, ZNRF2, ZRANB2, ZW10, ZYG11B, ZYX
Column: ncomms11491-s10.xlsx-Interactome-Protein
Caption: Supplementary Data 9Evidence for ciliary involvement of bait and prey proteins The table includes information for all bait and prey proteins if these are gold standard proteins or appeared in earlier studies to define ciliary involvement

Genes (6): IFT172, IFT25, IFT27, IFT88, TTC21B, WDR19
Column: ncomms11491-s8.xlsx-IFT-B_variants-Gene
Caption: Supplementary Data 7IFT- B variants List of variants selected according to whether they were likely to disrupt protein-protein interactions

Paper: PMC4869170 (part 2 of 2)
